Paper: PMC10030784 (part 8 of 8)
Gene lists read by software from the paper's tables and supplementary files (Rummagene). Names were converted to human gene symbols, whatever the organism studied; row order is not kept.

Column: 41598_2023_31797_MOESM6_ESM.xls-Table_S5-Unnamed_26
Caption: the estimated proportion of T cells, and 508 in the LLQ-AMS score (Supplementary Table **S5**)  Supplementary Table S5
Genes (526): HBE1, RUFY1, PIK3CB, PDZD4, PYGL, MPZL2, FNBP1L, HSPA1B, DAPP1, ANO6, ESAM, CFAP161, CTSW, RASGEF1A, BNC2, LGALS3, VNN1, CRISPLD2, RGS6, LANCL3, CDK2AP1, PPP2R2B, OR2L8, KLRF1, GTSF1, FCN1, ITGB3, RAB31, ODC1, DNM3, CA6, HAL, TTC7B, EFNA5, PSTPIP2, AQP10, GFI1, NEXN, TBX21, OR4C13, ANK1, SLC2A9, SCPEP1, APLP2, GUCY1A1, ADGRE3, GLA, CD2, HSPA1A, LAMTOR1, MFSD1, MEIS1, PCSK6, CCR8, TRIM40, OSBPL5, FCER2, ATP6V0A1, PMP22, CD180, NUGGC, PLA2G7, CPM, TFDP2, CMTM5, RAB20, ST3GAL6, PF4V1, PLOD2, HORMAD1, ABCC4, FRMD4B, TBC1D8, FAXDC2, PIGF, CLIC2, CLEC1B, CABP5, IL1R2, CD8B, KCTD12, GMPR, SMIM5, PRTFDC1, HACD4, TREML1, VARS2, NKG7, ARHGAP21, BFSP1, S100Z, B3GAT1, LRRK2, PADI2, DYSF, FBN2, PTCH1, P2RX1, PDSS1, ACSL1, KLRD1, CDKN2A, LIPN, GRHPR, TST, RIT1, ERAP2, ABCA1, ENDOD1, GP6, TMTC1, BTK, ZNF385D, ARHGEF12, VCL, FMO5, RPL31, ARHGAP6, SERF1B, NLRC4, HSPB1, PRKAR2B, BST1, RNF11, DYNC1I2, TLR5, NLRP3, GNA15, DUSP1, TGFB1I1, JAKMIP1, GNG11, ELOVL7, LLGL2, VEPH1, CMTM6, SESTD1, PRDX6, PDLIM1, RBP7, TAL1, NDST1, VAV2, SIAE, KLRC4, TMEM60, NCKAP1, FSTL1, DDIAS, SBK1, SPARC, BEND2, MPL, TNFSF13B, PYHIN1, MTHFD2, ST14, IFI44, TFEC, ABHD17A, LILRB2, PF4, TGIF2LX, PANX1, STEAP4, CYB561, LEPR, WASF3, FCRL6, IDH1, MYL9, NRGN, THBS1, PTK2, GK, OPHN1, PLA2G4A, DMTN, DUSP3, SERPINB2, PLSCR1, CTDSPL, CD9, TIMP1, TUBB1, S100A9, ADAM9, CALD1, SNCA, PLA2G12A, LGALS12, GCA, TM6SF1, ALDH1A1, SOWAHC, VIL1, PBX1, CRYZ, IL2RB, CDC7, GFI1B, KIAA0513, ANKRD22, GP1BA, LIG4, RHD, MEST, GNAQ, FLVCR2, EFHC2, CAVIN2, STRIP2, PDE5A, CCPG1, KLRG1, ACSL4, TAX1BP3, GIPC3, SAV1, MDGA1, APOBEC3D, CTTN, LYPLAL1, ZNF683, LY6G6F, YBX3, MAP1A, ANKRD50, TMEM91, TSPAN33, PTGS1, FOS, ENKUR, SULF2, KCNJ2, CD36, HEATR9, LTBP1, BMP6, GZMA, MTURN, CD93, CALHM5, EGR1, MEGF9, ACTN1, EGF, TLCD4, TOX, TSPAN9, PIK3R3, NCF2, MGLL, MMD, MPIG6B, CLU, PCYT1B, KIF27, NCOA4, KIAA1671, TCN2, TPM1, SLC22A5, GP1BB, JAML, PIP4P2, ZNF322, MOSPD2, GCSAML, SPX, RTN3, KLRC4-KLRK1, PDGFD, PVALB, ALDH2, CLEC5A, FGD4, LRP12, F5, SCARB2, RORA, CD1C, PGA3, UBE2D1, SOD2, UQCRH, KIF19, SERPINE1, TLR6, DSE, OR2AK2, CTSL, MPP1, SLC40A1, CLEC6A, PEAR1, MAGEL2, PGRMC1, TAF13, BLVRB, CLMN, ABLIM3, TMSB15B, ABHD5, LHFPL2, WLS, GAPT, NR4A2, TMEM255A, CLIC4, IDO1, KMO, ADGRG1, SAMD3, ST6GALNAC5, MATK, YWHAH, EHD3, TCL1A, IL1RN, ITGA2B, TDRD9, SYTL4, AP1S2, CCR2, CYP27A1, APOBEC3H, CYP1B1, OAS1, TMEM167A, ATP6V1B2, TM4SF19, ARRDC4, CST7, TLR8, PLBD1, MYBL1, MED12L, PDGFA, VAMP2, SLFN12L, ARHGAP18, ABCC3, CD86, KIF3C, NFAM1, OR6F1, FBP1, CARD6, FAM13A, KIF13A, IFIT3, THEMIS, LILRA5, SLC24A4, GUCY1B1, STON2, ASAP2, P2RY12, PLAUR, SNN, ZNF185, GPX4, JAKMIP2, IFIT1, XK, LIPH, TBXA2R, FCRLA, ATP2B4, ZNF804A, SYTL2, CGB1, GNAZ, PDZK1IP1, CDK14, CD151, FOSB, IRAK3, TMEM40, LMNB1, VAMP1, SLC4A4, MSC, CXCL16, NLRP2, MCUR1, ARPC1B, HSBP1, FAH, SLC6A16, DENND3, PAPSS2, EMILIN2, TUBA8, SPDYE5, PACSIN2, TNFSF4, SEMA3C, S100A12, SKAP1, IL13RA1, ACSS2, RAB32, DSC1, RAB11A, OPN3, STARD8, CLEC4A, VCAN, LIMS1, BMPR1A, IL18, MFAP3L, PGD, PARD3, FPR1, PARVB, OR2W3, MNDA, PDE3A, OR2L2, PTPRM, SLC37A2, SLAMF6, PROS1, RNF130, RAB27B, EOMES, DAZ4, RGS9, KCTD3, KLRB1, GSN, MYLK, SELP, TLR4, CFP, CTSA, TCAF1, GRN, CD163, APP, MLKL, RP2, FES, AQP9, ADGRG5, SDCBP, RGS18, TMEM229A, SIRPB2, LTA4H, NLRP12, RSAD2, DAB2, JAM3, ANGPT1, WDFY3, NFE2, KCTD20, SMAD1, PLXDC2, MMRN1, FAM81B, DLG5, HNMT, CD8A, MCEMP1, LRP1, SGMS2, ALOX12, CFD, SMOX, GPD2, HK2, QPCT, PPBP, NPC1L1, MOB1B, TJP2, RHOBTB1, F13A1, TFPI, OR2T35, ARG2, KCNMB3, PATL2, CYFIP1, CDC14B, CTSB, SH3BGRL2, DAPK1, FCGR2A, IGF2BP3, SLC24A3, LIMS4, HPSE, LGALSL, GRAMD4, HGF, EMC3, AGAP1, IFI44L, FHL1, MFSD2B, KCNE3, MYO6, NFATC2, NAP1L1, PADI4, TGFBR3, RNASE6, SLFN14, ITGB5, CSF2RB, PKHD1L1, GP9, HGD, EFCAB13, CORO1C, RALB, SLC22A15, SLC6A4, KYNU, CCR1

Column: 41598_2023_31797_MOESM6_ESM.xls-Table_S5-Unnamed_31
Caption: the estimated proportion of T cells, and 508 in the LLQ-AMS score (Supplementary Table **S5**)  Supplementary Table S5
Genes (272): CCPG1, OR52E4, ZNF124, MOB4, RRM2B, STOM, TRIM64B, NUDT7, SH2D1A, GPR137B, ATP8B4, ERAP2, POTEC, PPP3R2, HIGD1A, MOB1B, ALOX12, HLA-DPA1, OR9Q2, OR2T12, DSTN, DHX35, POLR3F, OR11H1, LTB, OR52E8, HSDL2, IL18R1, P2RY14, HBEGF, OR4K2, SPIB, TUBG2, RAB11A, NCALD, SNX14, P2RX5, GRIK4, NEMP2, RHOBTB3, MB21D2, KIR2DS1, ANKRD28, B4GALT6, HEMGN, PLEK, USP17L3, FBXO48, OR2D2, OR6N1, RAD17, FMN1, C1QTNF9, NMRK1, NHEJ1, BRCC3, CRB3, MERTK, SSUH2, FUNDC2, LILRA4, ZFAND1, OR2A7, APOOL, USP53, RHEX, OR56A3, LZIC, OR52H1, ACTR10, MAPK6, TLR2, SPATA20, CEP78, DTHD1, RNF11, LYPLAL1, MCTP2, IL13RA1, OR1D5, DEFB107A, SYNM, KLHL5, MUC12, OR4K5, THOC3, UBE2D3, PPT1, TCN2, CARMIL1, HGF, UBD, ANKRD46, VWC2L, GTPBP8, SOCS1, EFCAB13, IGFBP7, BLTP3A, GAGE1, PRUNE1, KIR2DS2, ARHGAP11B, HLA-DPB1, ELMO2, FCHO2, TMEM259, C3AR1, PLEKHG3, USP17L15, PRAMEF10, CDK11A, ISCA1, FABP5, PRXL2C, OR2T4, ADAT1, UGT2B10, CYYR1, NIBAN3, MUC3A, TXNDC12, CENPF, CD300A, PHEX, ZMPSTE24, TMLHE, PCTP, MSTO1, GPR34, DNAJC27, CYBRD1, PTPN12, LIPN, EMP1, ARHGAP32, NEK7, ATP6V1D, VBP1, DAAM1, CDC45, CPT1A, ANO9, FRMD4B, METTL15, CX3CR1, NCK1, SCD, BTNL8, UGT2B11, ZCCHC17, SLC71A2, KIR2DS4, MSANTD3, TTC33, CDC6, SH2D1B, TPRX1, YPEL1, MS4A14, ZNF845, TAF1B, RFPL2, OR5H15, CA6, OR2M7, HINT3, ACER2, OSBPL8, PTGES, BBS12, RNF157, OR56A1, ZNF322, TAS2R42, CXCR2, VEPH1, ACAA2, PRLR, TSC22D1, TCEA3, SLC25A20, SC5D, AQP10, VAMP7, TCP11L2, OR52N5, NCKAP1, OR52L1, OR1A2, TXNL4B, SCRN3, SLC35A3, CASP1, RP2, PRTFDC1, GPR82, IL18RAP, MZB1, OR4L1, OR51G2, CHMP2B, CHAD, OR10P1, PHLDB2, OR4F29, RAB3C, SLC38A9, DPY19L1, CPQ, RPH3A, CALU, KIF16B, TBPL1, CYP4F22, CADM2, ZNF566, CDC14B, BPIFA1, OR6T1, OR51A4, SLFN11, EXOC5, TMPRSS11E, ARSA, ABCA7, LACTB2, TIGAR, ARHGEF12, OR51B2, UEVLD, HAUS6, NIBAN1, OR2A42, LRP12, GIN1, GPD2, NCAPH, REC8, OR5M11, SAXO2, KRTAP9-2, OR4M2, OR9G4, CD226, KRTAP9-1, IPO11, BLNK, OR6Y1, SERPINB3, TRIM51, HOOK3, PRKG1, RAB24, ROMO1, ACER3, ATP6V1C1, USP8, OR2A5, ZWILCH, TBC1D3F, NEDD4, RPP21, OR52J3, SCYL2, BLTP3B, CABP5, EGF, GPN1, PGGHG, TRIM40, NID1
